Paper: PMC6946677
Gene lists read by software from the paper's tables and supplementary files (Rummagene). Names were converted to human gene symbols, whatever the organism studied; row order is not kept.

Column: 42003_2019_736_MOESM9_ESM.xlsx-Sheet1-Unnamed_2
Caption: seemed influenced by the cancer diversity of mutations (ANOVA, p < 0.2, Supplementary Data **7**)  Supplementary Data 7
Genes (11): ARID1A, BRAF, CDKN2A, CTNNB1, EGFR, HRAS, KRAS, LRP1B, NFE2L2, NOTCH1, PTEN

Column: 42003_2019_736_MOESM4_ESM.xlsx-Sheet1-Unnamed_1; 42003_2019_736_MOESM10_ESM.xlsx-Sheet1-Unnamed_1
Caption: We followed a network diversity approach**2**  Supplementary Data 2
Genes (311): ABI1, ABL1, ABL2, ACSL3, ACVR1, ACVR2A, AFDN, AFF3, AKAP9, AKT1, ALDH2, ALK, AMER1, APC, AR, ARHGEF12, ARID1A, ARID1B, ARID2, ASXL1, ATM, ATP1A1, ATP2B3, ATRX, AXIN1, B2M, BAP1, BCL11A, BCL11B, BCL6, BCL9L, BCOR, BCORL1, BIRC3, BRAF, BRCA2, BRD3, BRIP1, BUB1B, CACNA1D, CAMTA1, CARD11, CASP8, CBL, CBLB, CCND1, CD79A, CDC73, CDH1, CDH11, CDK12, CDK4, CDKN1B, CDKN2A, CDX2, CEP89, CHD4, CIC, CLIP1, CLTCL1, CNOT3, COL2A1, CREBBP, CRLF2, CRTC1, CSF3R, CTCF, CTNNB1, CUX1, CXCR4, CYLD, DAXX, DDB2, DDIT3, DDR2, DDX10, DDX3X, DDX5, DICER1, DNAJB1, DNMT3A, ECT2L, EGFR, ELF4, ELK4, EP300, EPAS1, ERBB2, ERBB3, ERBB4, ERCC2, ERCC3, ERCC4, ERCC5, ESR1, ETV1, EXT1, EZH2, FANCE, FAS, FAT1, FAT4, FBXW7, FES, FGFR1, FGFR2, FGFR3, FGFR4, FLI1, FLT3, FOXA1, FOXO1, FOXP1, FUBP1, FUS, GAS7, GATA3, GMPS, GNA11, GNAQ, GNAS, GPC3, GRIN2A, H3-3A, H3C2, HNF1A, HOXA11, HRAS, IDH1, IDH2, IKZF1, IL6ST, IL7R, ITK, JAK1, JAK3, JUN, KAT6A, KAT6B, KDM5A, KDM5C, KDM6A, KDR, KEAP1, KIF5B, KIT, KMT2A, KMT2C, KMT2D, KRAS, LCP1, LHFPL6, LIFR, LRP1B, LSM14A, LZTR1, MAF, MAP2K1, MAP2K4, MAP3K1, MAP3K13, MAPK1, MAX, MDM2, MECOM, MED12, MEN1, MET, MLH1, MLLT1, MLLT3, MN1, MSH2, MSH6, MTOR, MYB, MYC, MYCN, MYD88, MYH11, MYH9, NAB2, NBN, NCOA1, NCOA2, NCOR1, NCOR2, NF1, NF2, NFE2L2, NFKB2, NFKBIE, NIN, NONO, NOTCH1, NOTCH2, NPM1, NRAS, NRG1, NSD1, NSD2, NT5C2, NTRK1, NTRK3, NUMA1, NUP214, OLIG2, P2RY8, PAX3, PAX5, PAX7, PBRM1, PDE4DIP, PDGFRA, PDGFRB, PHOX2B, PIK3CA, PIK3R1, PIM1, PLCG1, PML, PMS2, POLE, PPM1D, PPP2R1A, PPP6C, PRCC, PRDM16, PREX2, PRF1, PSIP1, PTCH1, PTEN, PTPN11, PTPN13, PTPRB, PTPRC, PTPRK, PTPRT, QKI, RAC1, RAD21, RAF1, RB1, REL, RET, RHOA, RNF213, RNF43, ROS1, RPL22, RPL5, RSPO2, RSPO3, RUNX1, RUNX1T1, SALL4, SDC4, SDHA, SDHB, SDHD, SETBP1, SETD2, SF3B1, SFPQ, SFRP4, SHTN1, SLC34A2, SMAD2, SMAD3, SMAD4, SMARCA4, SMARCB1, SMARCD1, SMO, SND1, SPEN, SPOP, SRGAP3, STAG2, STAT3, STIL, STK11, SUFU, SYK, TBL1XR1, TCF12, TCF7L2, TCL1A, TERT, TET2, TFE3, TGFBR2, THRAP3, TP53, TP63, TPR, TRIM24, TRIP11, TRRAP, TSC2, UBR5, USP8, VHL, WAS, WT1, WWTR1, XPO1, ZFHX3, ZMYM2, ZNF521

Column: 42003_2019_Article_736.nxml--Gene
Caption: our network diversity computation to all protein-coding genes and obtained 8859 SPMs (Supplementary Data **1**)  Eight potential cancer driver genes identified through analyzing cancer-specific mutationsCEP57HNRNPLKLF5OXA1LPAFAH1B1RBM39SYT13TFDP1
Genes (8): CEP57, HNRNPL, KLF5, OXA1L, PAFAH1B1, RBM39, SYT13, TFDP1

Column: 42003_2019_736_MOESM5_ESM.xlsx-Sheet1-Unnamed_1
Caption: we classified the mutations into three categories using two theoretically estimated network diversity cutoffs 0.**3**  Supplementary Data 3
Genes (25): APC, BRAF, CDH1, CHD4, CIC, CTCF, EGFR, ERCC2, ERCC5, FGFR3, IDH2, KDM6A, KDR, KMT2A, KMT2D, MET, MSH6, PBRM1, POLE, PTPRT, SMAD4, SMARCA4, SPOP, TP53, VHL

Column: 42003_2019_736_MOESM3_ESM.xlsx-Sheet1-Supplementary_Data_1_Selected_driver_mutations
Caption: a compendium of driver mutations across 33 TCGA cancer types (see legend of Fig. **1**)  Supplementary Data 1
Genes (451): ABI1, ABL1, ABL2, ACSL3, ACSL6, ACVR1, ACVR2A, AFDN, AFF3, AFF4, AKAP9, AKT1, AKT2, ALDH2, ALK, AMER1, APC, APOBEC3B, AR, ARHGAP26, ARHGEF12, ARID1A, ARID1B, ARID2, ARNT, ASXL1, ATM, ATP1A1, ATP2B3, ATR, ATRX, AXIN1, AXIN2, B2M, BAP1, BCL11A, BCL11B, BCL2, BCL3, BCL6, BCL7A, BCL9L, BCOR, BCORL1, BCR, BIRC3, BLM, BMPR1A, BRAF, BRCA1, BRCA2, BRD3, BRIP1, BTK, BUB1B, CACNA1D, CAMTA1, CARD11, CASP8, CBFA2T3, CBL, CBLB, CBLC, CCDC6, CCNB1IP1, CCND1, CCND2, CCND3, CD274, CD74, CD79A, CD79B, CDC73, CDH1, CDH11, CDK12, CDK4, CDK6, CDKN1B, CDKN2A, CDKN2C, CDX2, CEBPA, CEP89, CHD4, CHEK2, CHIC2, CIC, CLIP1, CLTCL1, CNOT3, COL1A1, COL2A1, CREB3L1, CREBBP, CRLF2, CRTC1, CSF3R, CTCF, CTNNB1, CUX1, CXCR4, CYLD, DAXX, DCTN1, DDB2, DDIT3, DDR2, DDX10, DDX3X, DDX5, DEK, DICER1, DNAJB1, DNM2, DNMT3A, DROSHA, EBF1, ECT2L, EGFR, EIF3E, ELF4, ELK4, ELN, EP300, EPAS1, ERBB2, ERBB3, ERBB4, ERC1, ERCC2, ERCC3, ERCC4, ERCC5, ESR1, ETV1, ETV6, EXT1, EXT2, EZH2, EZR, FAM131B, FANCA, FANCC, FANCD2, FANCE, FANCF, FANCG, FAS, FAT1, FAT4, FBXO11, FBXW7, FCRL4, FES, FGFR1, FGFR2, FGFR3, FGFR4, FH, FLCN, FLI1, FLT3, FLT4, FNBP1, FOXA1, FOXO1, FOXP1, FUBP1, FUS, GAS7, GATA1, GATA2, GATA3, GMPS, GNA11, GNAQ, GNAS, GPC3, GRIN2A, H3-3A, H3-3B, H3C2, HIF1A, HLA-A, HNF1A, HNRNPA2B1, HOXA11, HOXA13, HRAS, HSP90AB1, IDH1, IDH2, IKZF1, IL6ST, IL7R, ITK, JAK1, JAK2, JAK3, JAZF1, JUN, KAT6A, KAT6B, KCNJ5, KDM5A, KDM5C, KDM6A, KDR, KEAP1, KIF5B, KIT, KLF4, KLF6, KLK2, KMT2A, KMT2C, KMT2D, KRAS, LCK, LCP1, LEF1, LHFPL6, LIFR, LMNA, LMO2, LRIG3, LRP1B, LSM14A, LZTR1, MAF, MAML2, MAP2K1, MAP2K2, MAP2K4, MAP3K1, MAP3K13, MAPK1, MAX, MDM2, MDM4, MECOM, MED12, MEN1, MET, MITF, MLH1, MLLT1, MLLT3, MN1, MNX1, MPL, MRTFA, MSH2, MSH6, MSN, MTOR, MUC1, MUTYH, MYB, MYC, MYCN, MYD88, MYH11, MYH9, MYO5A, NAB2, NACA, NBN, NCOA1, NCOA2, NCOR1, NCOR2, NDRG1, NF1, NF2, NFATC2, NFE2L2, NFKB2, NFKBIE, NIN, NONO, NOTCH1, NOTCH2, NPM1, NRAS, NRG1, NSD1, NSD2, NT5C2, NTRK1, NTRK3, NUMA1, NUP214, NUP98, OLIG2, P2RY8, PALB2, PAX3, PAX5, PAX7, PAX8, PBRM1, PDE4DIP, PDGFB, PDGFRA, PDGFRB, PER1, PHF6, PHOX2B, PIK3CA, PIK3R1, PIM1, PLAG1, PLCG1, PML, PMS1, PMS2, POLE, POT1, PPARG, PPM1D, PPP2R1A, PPP6C, PRCC, PRDM1, PRDM16, PREX2, PRF1, PRKAR1A, PSIP1, PTCH1, PTEN, PTPN11, PTPN13, PTPRB, PTPRC, PTPRK, PTPRT, PWWP2A, QKI, RAC1, RAD21, RAF1, RALGDS, RANBP17, RANBP2, RARA, RB1, RBM10, RECQL4, REL, RET, RHOA, RHOH, RNF213, RNF43, ROS1, RPL22, RPL5, RSPO2, RSPO3, RUNX1, RUNX1T1, SALL4, SBDS, SDC4, SDHA, SDHAF2, SDHB, SDHC, SDHD, SETBP1, SETD2, SF3B1, SFPQ, SFRP4, SH2B3, SH3GL1, SHTN1, SLC34A2, SMAD2, SMAD3, SMAD4, SMARCA4, SMARCB1, SMARCD1, SMARCE1, SMO, SND1, SOCS1, SPEN, SPOP, SRGAP3, SRSF2, SRSF3, SS18, STAG2, STAT3, STAT5B, STAT6, STIL, STK11, STRN, SUFU, SYK, TAL1, TBL1XR1, TBX3, TCF12, TCF3, TCF7L2, TCL1A, TENT5C, TERT, TET2, TFE3, TGFBR2, THRAP3, TMEM127, TNFAIP3, TNFRSF14, TOP1, TP53, TP63, TPR, TRAF7, TRIM24, TRIM33, TRIP11, TRRAP, TSC1, TSC2, TSHR, UBR5, USP6, USP8, VHL, WAS, WDCP, WIF1, WRN, WT1, WWTR1, XPA, XPC, XPO1, ZFHX3, ZMYM2, ZNF521, ZRSR2
